Paper: PMC12659791
Source: Rummagene, which extracts columns of genes from supplementary tables. Genes are given as human symbols even where the study used another organism, and not in the table's order.

Column: bbaf633.nxml-Table_2-Gene
Genes (46): ADCY3, ANKRD65, ARIH2, ATP2A1, ATXN2L, BSN, CARD9, CCL2, CENPO, CREM, CUL2, DAP, DNAJC27, EMSY, FBXL18, FDPS, GBA1, GMEB2, GNA12, GSDMA, HCN3, HELZ2, IFNG, IKZF3, IL18R1, IL2, IL23R, INPP5E, IRF1, IRF5, IRGM, ITGA4, JAK2, MIER1, OTUD3, PDGFB, PTPN2, SCAMP3, SH2B1, SMAD3, STAT3, TNFSF15, TNFSF8, TNRC18, TUFM, UBAC2

Column: supplementary_table_bbaf633.xlsx-Supplementary_Table_6-Supplementary_Table_6_The_list_of_genes_mapped_by_SNPs_using_FUMA
Genes (277): ACAP3, ACOXL, ACSL6, ACTB, ADAD1, ADCY3, ADCY7, ADO, AMIGO3, AMT, AMZ1, ANKRD65, AP5Z1, APEH, APOBR, ARFRP1, ARIH2, ASGR2, ASH1L, ASXL1, ATP2A1, ATXN2L, AURKAIP1, BCL2L11, BLTP1, BRD7, BSN, C1orf141, C2CD4D, C3orf62, CACNA1S, CAMKV, CAMSAP2, CAPN10, CARD6, CARD9, CAVIN1, CCDC71, CCL11, CCL2, CCL7, CCL8, CCNL2, CCNY, CCR6, CCZ1, CD19, CDC37, CDC42SE2, CDHR4, CELSR3, CENPO, CEP43, CIMIP7, CIT, CLEC10A, CLK2, CLN3, COL7A1, CPTP, CREM, CSF2, CSF3, CUL2, DAG1, DALRD3, DAP, DAP3, DLD, DNAI4, DNAJC27, DNLZ, DVL1, DYRK3, EGR2, EIF3C, EIF3CL, EMSY, ENTR1, ENTREP3, ERBB2, ERRFI1, FBXL18, FCGR2A, FCGR2B, FCGR3A, FDPS, FDX2, FNDC11, FNIP1, FOXK1, FSCN1, GBA1, GMEB2, GMPPB, GNA12, GON4L, GPR18, GPR183, GPR25, GPR35, GPSM1, GPX1, GPX4, GRB7, GSDMA, GSDMB, GVQW3, HCN3, HELZ2, HNF4A, HSPA6, ICAM3, ICAM5, IHO1, IKZF3, IL10, IL12B, IL12RB2, IL17REL, IL18R1, IL18RAP, IL19, IL2, IL21, IL23R, IL27, IL3, IL33R, IMPDH2, INAVA, INKA1, INPP5E, INSL4, INSL6, INTS11, IP6K1, IP6K2, IRF1, IRF5, IRGM, ITGA4, JAK2, KEAP1, KIF21B, KLHDC8B, LAMB1, LAMB2, LIME1, LITAF, LPP, LRRC3C, MAPKAPK2, MED24, MIEN1, MIER1, MMD2, MON1A, MRPL20, MST1, MST1R, MSTO1, MXRA8, NCKIPSD, NCOA1, NDUFAF3, NFATC2IP, NICN1, NKX2-3, NOL4L, NOTCH2, NPIPB6, NPIPB7, NPIPB8, NPIPB9, NUPR1, OCM, ORMDL3, OTUD3, P4HA2, P4HTM, PARK7, PDE4A, PDLIM4, PFKFB4, PGAP3, PIM3, PKLR, PLA2G2E, PMPCA, PNMT, POLR2E, PRKAA1, PRKAB1, PRKAR2A, PSMD3, PTGER4, PTPN2, PTRHD1, PUS10, PUSL1, QARS1, QRICH1, RABEP2, RADIL, RAPGEF6, RAVER1, RBM5, RBM6, RHOA, RNASET2, RNF123, RNF186, RNF216, RORC, RPL3, RPL37, RTEL1, RUSC1, SATB2, SBK1, SBNO2, SCAMP3, SCNN1D, SGF29, SH2B1, SLC22A4, SLC22A5, SLC25A20, SLC26A6, SLC29A4, SLC2A4RG, SLC35D1, SLC9A4, SMAD3, SMIM3, SNAPC4, STAT3, STMN3, SULT1A1, SULT1A2, SYNGR1, SYT11, TAS1R3, TCTA, THAP12, THRA, TMEM278, TMEM89, TNFRSF6B, TNFRSF9, TNFSF15, TNFSF8, TNRC18, TRAIP, TTC33, TTLL8, TUFM, TYK2, UBA7, UBAC2, UCN2, UQCRC1, USP19, USP4, VWA1, WDR6, WIPI2, YY1AP1, ZBTB46, ZFP36L1, ZGLP1, ZGPAT, ZNF300, ZNF365, ZNF831, ZPBP2

Column: supplementary_table_bbaf633.xlsx-Supplementary_Table_6-Unnamed_1
Genes (275): ACAP3, ACOXL, ACSL6, ACTB, ADAD1, ADCY3, ADCY7, ADO, AMIGO3, AMT, AMZ1, ANKRD65, AP5Z1, APEH, APOBR, ARFRP1, ARIH2, ASGR2, ASH1L, ASXL1, ATP2A1, ATXN2L, AURKAIP1, BCL2L11, BLTP1, BRD7, BSN, C1orf141, C2CD4D, C3orf62, CACNA1S, CAMKV, CAMSAP2, CAPN10, CARD6, CARD9, CAVIN1, CCDC71, CCL11, CCL2, CCL7, CCL8, CCNL2, CCNY, CCR6, CCZ1, CD19, CDC37, CDC42SE2, CDHR4, CELSR3, CENPO, CEP43, CIMIP7, CIT, CLEC10A, CLK2, CLN3, COL7A1, CPTP, CREM, CSF2, CSF3, CUL2, DAG1, DALRD3, DAP, DAP3, DLD, DNAI4, DNAJC27, DNLZ, DVL1, DYRK3, EGR2, EIF3C, EIF3CL, EMSY, ENTR1, ENTREP3, ERBB2, ERRFI1, FBXL18, FCGR2A, FCGR2B, FCGR3A, FDPS, FDX2, FNDC11, FNIP1, FOXK1, FSCN1, GBA1, GMEB2, GMPPB, GNA12, GON4L, GPR18, GPR183, GPR25, GPR35, GPSM1, GPX1, GPX4, GRB7, GSDMA, GSDMB, HCN3, HELZ2, HNF4A, HSPA6, ICAM3, ICAM5, IHO1, IKZF3, IL10, IL12B, IL12RB2, IL17REL, IL18R1, IL18RAP, IL19, IL2, IL21, IL23R, IL27, IL3, IL33R, IMPDH2, INAVA, INKA1, INPP5E, INSL4, INSL6, INTS11, IP6K1, IP6K2, IRF1, IRF5, IRGM, ITGA4, JAK2, KEAP1, KIF21B, KLHDC8B, LAMB1, LAMB2, LIME1, LITAF, LPP, LRRC3C, MAPKAPK2, MED24, MIEN1, MIER1, MMD2, MON1A, MRPL20, MST1, MST1R, MSTO1, MXRA8, NCKIPSD, NCOA1, NDUFAF3, NFATC2IP, NICN1, NKX2-3, NOL4L, NOTCH2, NPIPB6, NPIPB7, NPIPB8, NPIPB9, NUPR1, OCM, ORMDL3, OTUD3, P4HA2, P4HTM, PARK7, PDE4A, PDLIM4, PFKFB4, PGAP3, PIM3, PKLR, PLA2G2E, PMPCA, PNMT, POLR2E, PRKAA1, PRKAB1, PRKAR2A, PSMD3, PTGER4, PTPN2, PTRHD1, PUS10, PUSL1, QRICH1, RABEP2, RADIL, RAPGEF6, RAVER1, RBM5, RBM6, RHOA, RNASET2, RNF123, RNF186, RNF216, RORC, RPL3, RPL37, RTEL1, RUSC1, SATB2, SBK1, SBNO2, SCAMP3, SCNN1D, SGF29, SH2B1, SLC22A4, SLC22A5, SLC25A20, SLC26A6, SLC29A4, SLC2A4RG, SLC35D1, SLC9A4, SMAD3, SMIM3, SNAPC4, STAT3, STMN3, SULT1A1, SULT1A2, SYNGR1, SYT11, TAS1R3, TCTA, THAP12, THRA, TMEM278, TMEM89, TNFRSF6B, TNFRSF9, TNFSF15, TNFSF8, TNRC18, TRAIP, TTC33, TTLL8, TUFM, TYK2, UBA7, UBAC2, UCN2, UQCRC1, USP19, USP4, VWA1, WDR6, WIPI2, YY1AP1, ZBTB46, ZFP36L1, ZGLP1, ZGPAT, ZNF300, ZNF365, ZNF831, ZPBP2

Column: supplementary_table_bbaf633.xlsx-Supplementary_Table_6-Unnamed_8
Genes (276): ACAP3, ACOXL, ACSL6, ACTB, ADAD1, ADCY3, ADCY7, ADO, AMIGO3, AMT, AMZ1, ANKRD65, AP5Z1, APEH, APOBR, ARFRP1, ARIH2, ASGR2, ASH1L, ASXL1, ATP2A1, ATXN2L, AURKAIP1, BCL2L11, BLTP1, BRD7, BSN, C1orf141, C2CD4D, C3orf62, CACNA1S, CAMKV, CAMSAP2, CAPN10, CARD6, CARD9, CAVIN1, CCDC71, CCL11, CCL2, CCL7, CCL8, CCNL2, CCNY, CCR6, CCZ1, CD19, CDC37, CDC42SE2, CDHR4, CELSR3, CENPO, CEP43, CIMIP7, CIT, CLEC10A, CLK2, CLN3, COL7A1, CPTP, CREM, CSF2, CSF3, CUL2, DAG1, DALRD3, DAP, DAP3, DLD, DNAI4, DNAJC27, DNLZ, DVL1, DYRK3, EGR2, EIF3C, EIF3CL, EMSY, ENTR1, ENTREP3, ERBB2, ERRFI1, FBXL18, FCGR2A, FCGR2B, FCGR3A, FDPS, FDX2, FNDC11, FNDC3A, FNIP1, FOXK1, FSCN1, GBA1, GMEB2, GMPPB, GNA12, GON4L, GPR18, GPR183, GPR25, GPR35, GPSM1, GPX1, GPX4, GRB7, GSDMA, GSDMB, HCN3, HELZ2, HNF4A, HSPA6, ICAM3, ICAM5, IHO1, IKZF3, IL10, IL12B, IL12RB2, IL17REL, IL18R1, IL18RAP, IL19, IL2, IL21, IL23R, IL27, IL3, IL33R, IMPDH2, INAVA, INKA1, INPP5E, INSL4, INSL6, INTS11, IP6K1, IP6K2, IRF1, IRF5, IRGM, ITGA4, JAK2, KEAP1, KIF21B, KLHDC8B, LAMB1, LAMB2, LIME1, LITAF, LPP, LRRC3C, MAPKAPK2, MED24, MIEN1, MIER1, MMD2, MON1A, MRPL20, MST1, MST1R, MSTO1, MXRA8, NCKIPSD, NCOA1, NDUFAF3, NFATC2IP, NICN1, NKX2-3, NOL4L, NOTCH2, NPIPB6, NPIPB7, NPIPB8, NPIPB9, NUPR1, OCM, ORMDL3, OTUD3, P4HA2, P4HTM, PARK7, PDE4A, PDLIM4, PFKFB4, PGAP3, PIM3, PKLR, PLA2G2E, PMPCA, PNMT, POLR2E, PRKAA1, PRKAB1, PRKAR2A, PSMD3, PTGER4, PTPN2, PTRHD1, PUS10, PUSL1, QRICH1, RABEP2, RADIL, RAPGEF6, RAVER1, RBM5, RBM6, RHOA, RNASET2, RNF123, RNF186, RNF216, RORC, RPL3, RPL37, RTEL1, RUSC1, SATB2, SBK1, SBNO2, SCAMP3, SCNN1D, SGF29, SH2B1, SLC22A4, SLC22A5, SLC25A20, SLC26A6, SLC29A4, SLC2A4RG, SLC35D1, SLC9A4, SMAD3, SMIM3, SNAPC4, STAT3, STMN3, SULT1A1, SULT1A2, SYNGR1, SYT11, TAS1R3, TCTA, THAP12, THRA, TMEM278, TMEM89, TNFRSF6B, TNFRSF9, TNFSF15, TNFSF8, TNRC18, TRAIP, TTC33, TTLL8, TUFM, TYK2, UBA7, UBAC2, UCN2, UQCRC1, USP19, USP4, VWA1, WDR6, WIPI2, YY1AP1, ZBTB46, ZFP36L1, ZGLP1, ZGPAT, ZNF300, ZNF365, ZNF831, ZPBP2

Column: supplementary_table_bbaf633.xlsx-Supplementary_Table_11-Unnamed_4
Genes (199): ACAP3, ACOXL, ACSL6, ACTA2, ADAD1, ADCY3, ADCY7, AMT, AMZ1, ANKRD65, APEH, APOBR, ARIH2, ASGR2, ASH1L, ATP2A1, ATXN2L, AURKAIP1, BCL2L11, BLTP1, BSN, C3orf62, CACNA1S, CAMKV, CARD9, CAVIN1, CCL11, CCL2, CCL7, CCNL2, CCNY, CCR6, CD19, CDC37, CDC42SE2, CELSR3, CENPO, CEP43, CIT, CLK2, CLN3, COL7A1, CPTP, CREM, CSF2, CUL2, DAG1, DALRD3, DAP, DAP3, DLD, DNAI4, DVL1, EMSY, ENTR1, ENTREP3, ERRFI1, FBXL18, FCGR2B, FDPS, FNIP1, FOXK1, GMEB2, GNA12, GON4L, GPR18, GPR183, GPR35, GPX4, GSDMB, HCN3, HELZ2, HINT1, ICAM3, IFNG, IHO1, IKZF3, IL10, IL12B, IL18R1, IL18RAP, IL19, IL2, IL21, IL23R, IL27, IL3, IL33R, IMPDH2, INAVA, INKA1, INPP5E, INTS11, IP6K2, IRF1, IRF5, IRGM, ITGA4, JAK2, KEAP1, KIF21B, KLHDC8B, LAMB1, LAMB2, LITAF, LPP, LYRM7, MIER1, MMD2, MON1A, MRPL20, MST1R, MXRA8, NCKIPSD, NCOA1, NDUFAF3, NICN1, NKX2-3, NOL4L, NUPR1, OLIG3, ORMDL3, OTUD3, P4HTM, PARK7, PDE4A, PDGFB, PFKFB4, PIM3, PKLR, PLA2G2E, PMPCA, PRKAA1, PRKAB1, PRKAR2A, PTGER4, PTPN2, PTRHD1, PUS10, PUSL1, QARS1, QRICH1, RABEP2, RADIL, RAPGEF6, RAVER1, RBM5, RBM6, RHOA, RIT1, RNASET2, RNF123, RNF216, RORC, RPL37, RUSC1, SATB2, SBK1, SBNO2, SCNN1D, SGF29, SH2B1, SLC25A20, SLC26A6, SLC35D1, SLC7A10, SMAD3, SMIM3, SNAPC4, STAT3, STAT5A, SULT1A2, SYT11, TCTA, TMPRSS3, TNFRSF9, TNFSF15, TNFSF8, TNPO3, TNRC18, TRAIP, TTC33, TUFM, TYK2, UBA7, UBAC2, UBE2J2, UQCRC1, USP19, USP25, USP4, WDR6, YY1AP1, ZBTB40, ZFP36L1, ZNF300, ZNF365, ZNF831, ZPBP2

Column: supplementary_table_bbaf633.xlsx-Supplementary_Table_11-Unnamed_5
Genes (197): ACAP3, ACOXL, ACSL6, ACTA2, ADAD1, ADCY3, ADCY7, AMT, AMZ1, ANKRD65, APEH, APOBR, ARIH2, ASGR2, ASH1L, ATP2A1, ATXN2L, AURKAIP1, BCL2L11, BLTP1, BSN, C3orf62, CACNA1S, CAMKV, CARD9, CAVIN1, CCL11, CCL2, CCL7, CCNL2, CCNY, CCR6, CD19, CDC37, CDC42SE2, CELSR3, CENPO, CEP43, CIT, CLK2, CLN3, COL7A1, CPTP, CREM, CSF2, CUL2, DAG1, DALRD3, DAP, DAP3, DLD, DNAI4, DVL1, EMSY, ENTR1, ENTREP3, ERRFI1, FBXL18, FCGR2B, FDPS, FNIP1, FOXK1, GMEB2, GNA12, GON4L, GPR18, GPR183, GPR35, GPX4, GSDMB, HCN3, HINT1, ICAM3, IFNG, IHO1, IKZF3, IL10, IL12B, IL18R1, IL18RAP, IL19, IL2, IL21, IL23R, IL27, IL3, IL33R, IMPDH2, INAVA, INKA1, INPP5E, INTS11, IP6K2, IRF1, IRF5, IRGM, ITGA4, JAK2, KEAP1, KIF21B, KLHDC8B, LAMB1, LAMB2, LITAF, LPP, LYRM7, MIER1, MMD2, MON1A, MRPL20, MST1R, MXRA8, NCKIPSD, NCOA1, NDUFAF3, NICN1, NKX2-3, NOL4L, NUPR1, OLIG3, ORMDL3, OTUD3, P4HTM, PARK7, PDE4A, PDGFB, PFKFB4, PIM3, PKLR, PLA2G2E, PMPCA, PRKAA1, PRKAB1, PRKAR2A, PTGER4, PTPN2, PTRHD1, PUS10, PUSL1, QRICH1, RABEP2, RADIL, RAPGEF6, RAVER1, RBM5, RBM6, RHOA, RIT1, RNASET2, RNF123, RNF216, RORC, RPL37, RUSC1, SATB2, SBK1, SBNO2, SCNN1D, SGF29, SH2B1, SLC25A20, SLC26A6, SLC35D1, SLC7A10, SMAD3, SMIM3, SNAPC4, STAT3, STAT5A, SULT1A2, SYT11, TCTA, TMPRSS3, TNFRSF9, TNFSF15, TNFSF8, TNPO3, TNRC18, TRAIP, TTC33, TUFM, TYK2, UBA7, UBAC2, UBE2J2, UQCRC1, USP19, USP25, USP4, WDR6, YY1AP1, ZBTB40, ZFP36L1, ZNF300, ZNF365, ZNF831, ZPBP2

Column: supplementary_table_bbaf633.xlsx-Supplementary_Table_20-Supplementary_Table_20_The_eQTL_multi-tissues_colocalization_analysis_in_SMR_for_the_IBD_MTAG_meta-analysis; supplementary_table_bbaf633.xlsx-Supplementary_Table_20-Unnamed_2
Genes (27): ADCY3, ANKRD65, ARIH2, CENPO, CERKL, DAP, DNAJC27, GBA1, GNA12, GPR25, GSDMA, GSDMB, HLA-DOB, IRF5, ITGA4, NPIPB7, PGAP3, SPNS1, SULT1A1, SULT1A2, TAP2, TAS1R3, THBS3, TUFM, UBA7, WDR6, ZNF300

Column: supplementary_table_bbaf633.xlsx-Supplementary_Table_21-Unnamed_2
Genes (26): ATXN2L, DAP, EFNA1, EIF3C, FDPS, GSDMB, HLA-DOB, IRF1, MST1, MUC1, NUPR1, P4HA2, PARK7, PRKAB1, PTPN2, RAD50, RNF123, RTEL1, SCAMP3, SH2B1, SLC26A6, SP140, SULT1A1, SULT1A2, TAP2, TMBIM1

Column: supplementary_table_bbaf633.xlsx-Supplementary_Table_22-Unnamed_2
Genes (39): APEH, ATP2A1, BSN, BTNL2, CPTP, GNA12, GPSM1, GPX1, GSDMA, GSDMB, HCN3, HELZ2, IKZF3, IL27, INPP5E, INTS11, IRF1, IRF5, IRGM, JAK2, LIME1, MXRA8, NKX2-3, NUPR1, ORMDL3, OTUD3, PDGFB, PRKAR2A, RNF186, SH2B1, SLC22A5, SMAD3, SMIM3, STAT3, SULT1A1, SULT1A2, TAS1R3, ZGPAT, ZPBP2

Column: supplementary_table_bbaf633.xlsx-Supplementary_Table_25-Suppplementary_Table_25_Colocalization_analysis_with_a_high_posterior_probability_PP4_0_95_of_pQTL-MR_proteins_with_IBD
Genes (19): ACKR1, ASGR1, B4GALNT3, COL5A1, FKBP5, GCKR, GPLD1, GZMK, IL15RA, IL16, ITIH5, LAYN, LCN1, PCSK7, TK2, TNXB, TRIM58, VMO1, VWA1

Column: supplementary_table_bbaf633.xlsx-Supplementary_Table_26-Suppplementary_Table_26_Protome-wide_association_study_in_an_independent_proteomics_dataset
Genes (215): ACOT13, ACYP2, ADAMTS13, ADH1C, ADH5, ADH6, ADH7, ADIPOQ, AGRP, AKR1C4, ALCAM, AMBP, AMPD2, ANGPTL3, ANXA2, ANXA4, APCS, APLP2, ARHGAP1, ARHGAP45, ARL3, ART3, ATXN3, AZGP1, BCHE, BDH2, BOLA1, BPGM, BPNT1, BTN3A3, C3, CA10, CACYBP, CALCB, CAPG, CASP3, CCL5, CCN4, CD14, CD300C, CD55, CHAD, CHMP2B, CHST4, CHST9, CLEC1B, CLINT1, CLSTN2, CNRIP1, CNTN1, COL9A1, CP, CPM, CPNE1, CPOX, CR2, CRIPTO, CSF2RB, CST5, CTSS, CTSV, CXCL12, DARS2, DDAH1, DMKN, EBI3, ECI1, ECI2, ECM1, EGF, ELANE, EPHA5, ERO1A, ESAM, FABP1, FAM3B, FCRL3, FCRL6, FCRLB, FER, FGF2, FGFBP3, FGFR1, FHIT, FLII, FOLR2, FST, GALNT16, GAS6, GCLM, GFRA2, GGH, GHR, GLRX, GNPNAT1, GPC5, GSTO1, GUCA2B, HINT1, HNRNPAB, IDI2, IGF2R, IGSF8, IHH, IL17RD, IL2RB, IL36R, IL6ST, IMPA1, INHBC, INPP5B, ITIH1, KLKB1, KYNU, LANCL1, LECT2, LGALS3, LILRB1, LIPN, LMAN2L, LRIG3, LRP11, LRP4, LRPAP1, LRRC15, LRRC4C, MAN1A2, MANBA, MANSC4, MAPRE1, MAX, MFGE8, MGP, MIA, MLN, MMP12, MTHFS, MYO6, NAAA, NAXE, NFASC, NME2, NPPB, NUDT12, NUDT5, NUDT9, OGN, OLFM2, PCK1, PCYOX1, PDGFD, PENK, PGAM2, PGD, PGLYRP1, PKDCC, PLCB1, PMEL, POGLUT1, PPCS, PPID, PRDX6, PREP, PROK2, PROS1, PSMB1, PTGR3, RAB2A, RAB6B, RARRES1, RIDA, RIPK2, RMDN1, ROR2, RSPO3, SAR1A, SECTM1, SELENOM, SELENOW, SELL, SELP, SERPINA12, SERPIND1, SERPING1, SFRP4, SFTPD, SH3GLB2, SHANK3, SLAMF6, SMPDL3A, SPARCL1, SPATA20, SPINK4, SPINK7, SPON1, SPON2, ST3GAL6, STAMBP, STAT3, TESC, TIMP4, TLR1, TMEFF1, TNFAIP8, TNFRSF1B, TNFSF8, TPST1, TRABD2A, UGT1A1, UPP1, UROD, USP15, VSIR, VTA1, ZFAND1
